Paper: PMC8780659
Gene lists read by software from the paper's tables and supplementary files (Rummagene). Names were converted to human gene symbols, whatever the organism studied; row order is not kept.

Column: pharmaceutics-14-00131.nxml--Formula; pharmaceutics-14-00131.nxml--Formulation
Caption: The entrapment efficiency and drug loading of each prepared SLN were shown in **Table 2**  Percentage drug entrapment efficiency (%EE) and drug loading (%DL) of all prepared SLN formulationsF1F2F3F4F5F6F7F8F9F10F11F12F13F14F15F16
Genes (10): ATP5PF F10 F11 F12 F2 F3 F5 F7 F8 F9
